Paper: PMC4251535
Source: Rummagene, which extracts columns of genes from supplementary tables. Genes are given as human symbols even where the study used another organism, and not in the table's order.

Column: np500522z_si_001.pdf-0-S3
Caption: np500522z_si_001.pdf
Genes (14): RPS20, RPS18, RPS17, RPS23, RPS21, RPS26, RPS5, RPS13, RPS24, RPS16, RPS27, RPS15, RPS19, RPS25
